Source: Rummagene, which extracts columns of genes from supplementary tables. Genes are given as human symbols even where the study used another organism, and not in the table's order.

Genes (10): CCL2, CCL5, CXCL11, CXCL12, CXCL8, ICAM1, IL13, IL16, IL18, MIF
Column: 41467_2024_46315_MOESM1_ESM.pdf-3-Cytokine

Genes (13): BHLHE41, HIF1A, LPIN2, MAF, MAFB, MEF2A, NACA, NCOA3, POU2F2, RERE, SPI1, TAL1, TCF4
Column: 41467_2024_46315_MOESM4_ESM.xlsx-Individual_DLAM_TF_human-Unnamed_1

Genes (78): ARID3A, ATF4, BACH1, BCL6, BHLHE41, BRD7, C1D, CBFA2T2, CCAR1, CEBPA, CEBPB, CEBPD, CREB1, CREB3L2, CSRNP1, CTNNB1, DDIT3, DDX5, DRAP1, EGR1, EGR3, EID1, ELF1, ETV6, FOS, FOSB, GON4L, GPBP1, HIF1A, HNRNPAB, ID2, IFI16, IKZF1, IRF3, IRF7, JUNB, JUND, KDM5A, KLF7, LPIN2, LPXN, MAF, MAFB, MAFG, MAML1, MEF2A, MEF2C, MLXIPL, MXD4, N4BP2L2, NACA, NCOA3, NCOR1, NFATC3, NFE2L2, NR4A1, NSD1, NUCKS1, PCBP1, POU2F2, PURA, RALY, RBPJ, REL, RUNX1, SCAND1, SOX4, SPI1, STAT3, TAL1, TCF4, TDG, THRAP3, TLE4, XBP1, YBX3, ZBTB7A, ZEB2
Column: 41467_2024_46315_MOESM4_ESM.xlsx-Individual_DLAM_TF_human-Unnamed_2

Genes (236): AEBP2, AFF3, AHCTF1, AIP, ARID3A, ARID3B, ARNT, ASXL1, ATF2, ATF3, ATF4, ATF7IP, ATN1, BACH1, BACH2, BCL6, BHLHE41, BMAL1, BMPR1A, BRD7, C1D, CARF, CBFA2T2, CC2D1A, CCAR1, CEBPA, CEBPB, CEBPD, CEBPG, CITED2, CLOCK, COPS2, CREB1, CREB3L2, CREB5, CREBBP, CSRNP1, CTBP2, CTNNB1, CUX2, DDIT3, DDX5, DMTF1, DRAP1, E2F3, EGR1, EGR2, EGR3, EID1, ELF1, ELK3, EP300, ESRRA, ESRRB, ESRRG, ETV6, EZH1, FLI1, FOS, FOSB, FOXK1, FOXK2, FOXO1, FOXO3, FOXP2, GLIS3, GMEB1, GON4L, GPBP1, GTF2IRD1, HDAC4, HDAC5, HDAC7, HDAC9, HIF1A, HIPK2, HLTF, HMGA1, HNRNPAB, HYAL2, ID2, IFI16, IKZF1, IRF1, IRF3, IRF7, JARID2, JDP2, JUNB, JUND, KAT2B, KAT5, KDM5A, KLF12, KLF13, KLF7, KLF9, KMT2D, LIMD1, LPIN1, LPIN2, LPXN, MAF, MAFB, MAML1, MECOM, MECP2, MED1, MEF2A, MEF2C, MEF2D, MEIS1, MGA, MITF, MLXIPL, MRTFA, MRTFB, MXD4, MYEF2, N4BP2L2, NACA, NCOA1, NCOA2, NCOA3, NCOA6, NCOR1, NCOR2, NFATC1, NFATC2, NFATC3, NFE2L1, NFE2L2, NFIX, NFYA, NFYC, NOTCH1, NR1D2, NR1H2, NR4A1, NR4A2, NR4A3, NR6A1, NRIP1, NSD1, NUCKS1, OVOL2, PBX1, PCBP1, PCBP3, PCGF6, PKNOX1, POU2F2, POU5F1, PPARA, PPARD, PPARG, PURA, PURB, RAD54L2, RALY, RBPJ, REL, RELA, RELB, RERE, RFX3, RORA, RREB1, RUNX1, RUNX2, RXRB, RYBP, SALL1, SCAI, SCAND1, SERTAD2, SIN3A, SIRT1, SMAD2, SMAD3, SMAD4, SOX4, SOX5, SOX6, SP1, SP3, SPEN, SPI1, SRA1, SREBF2, STAT1, STAT3, STAT5A, STAT5B, TADA3, TAL1, TBL1X, TBL1XR1, TBX19, TCF20, TCF4, TCF7, TCF7L2, TDG, TFCP2, TFDP2, TFEB, THRAP3, TLE4, TRIM24, TRRAP, TSG101, UBE3A, USF1, WDR43, WT1, WWOX, XBP1, YBX3, YLPM1, YY1, YY1AP1, ZBTB20, ZBTB35, ZBTB7A, ZBTB7B, ZC3H8, ZEB1, ZEB2, ZFP90, ZFPM2, ZMYND11, ZNF148, ZNF205, ZNF281, ZNF322
Column: 41467_2024_46315_MOESM4_ESM.xlsx-Individual_DLAM_TF_human-Unnamed_3

Genes (6): CEBPB, ID2, MAF, MEF2C, RBPJ, SPI1
Column: 41467_2024_46315_MOESM4_ESM.xlsx-Individual_DLAM_TF_human-Unnamed_4

Genes (29): BATF, BHLHE41, CEBPB, CEBPD, EID1, ELF1, FOS, HIF1A, ID2, IFI16, IKZF1, IKZF3, IRF1, JUNB, MAF, MAFB, MITF, NACA, NR1H3, NUCKS1, PDLIM1, POU2F2, RALY, RBPJ, REL, RUNX3, SPI1, STAT3, XBP1
Column: 41467_2024_46315_MOESM4_ESM.xlsx-Individual_DLAM_TF_human-Unnamed_5

Genes (33): AHR, AIP, CITED2, CSRNP1, EGR1, EID1, EPAS1, HIPK2, JUNB, KAT2B, KLF12, MAF, MAFB, MAFK, MEF2A, MEF2C, MNT, NACA, NFATC2, NR1H3, NRIP1, POU2F2, PPARA, PPARG, PURB, SMAD3, SPIC, STAT5A, TCF7L2, TFEB, TLE4, TOB1, ZMYND11
Column: 41467_2024_46315_MOESM4_ESM.xlsx-Individual_DLAM_TF_human-Unnamed_6

Genes (47): AIP, ARID3A, ATF3, ATF4, BHLHE41, CEBPA, CEBPB, CEBPD, CITED2, CREB3L4, CREB5, E2F3, EGR1, ELF1, ELK3, EPAS1, FOXO3, GATA3, HIF1A, HIPK2, HMGA1, ID1, JDP2, JUNB, JUND, MAF, MAML1, MEF2D, MITF, NACA, NR1H3, NR4A3, NRIP1, PCBP1, PURA, RXRA, SCAND1, SOX4, SPIC, SRA1, SRF, TCF4, TCF7L2, TFDP1, TP53, TSG101, ZBTB35
Column: 41467_2024_46315_MOESM4_ESM.xlsx-Individual_DLAM_TF_human-Unnamed_7

Genes (18): BHLHE41, CEBPB, CEBPD, EGR1, EID1, ELF1, HIF1A, ID2, JUNB, MAF, MAFB, MEF2A, MEF2C, NACA, POU2F2, RBPJ, SPI1, TCF4
Column: 41467_2024_46315_MOESM4_ESM.xlsx-DLAM_TFs-Candidate_human_and_mouse_DLAM_TFs_nominated_at_least_half_human_and_mouse_GRNs_respectively_listed_in_alphabetical_order

Genes (529): A2M, ABRACL, ACADVL, ACP5, ACTB, ACTG1, ACTR2, ACTR3, ADA2, AHNAK, AIF1, AKR1A1, AKR1B1, ALCAM, ALDOA, ALOX5AP, ANAPC11, ANAPC16, ANXA11, ANXA2, ANXA5, AP1S2, AP2S1, AP3S1, APLP2, APOC1, APOE, APRT, AREG, ARF1, ARHGAP18, ARHGDIA, ARL6IP1, ARPC1B, ARPC2, ARPC3, ARPC4, ARPC5, ARRDC3, ASAH1, ATOX1, ATP1B1, ATP1B3, ATP5F1A, ATP5F1B, ATP5F1D, ATP5F1E, ATP5IF1, ATP5MC1, ATP5MC3, ATP5ME, ATP5MG, ATP5PB, ATP6AP1, ATP6AP2, ATP6V0B, ATP6V0D1, ATP6V0E1, ATP6V1B2, ATP6V1F, ATP6V1G1, ATRAID, AURKAIP1, B2M, BAX, BBLN, BCAP31, BEX4, BIRC3, BLOC1S1, BLVRB, BNIP3L, BRI3, BSG, BTF3, BTG1, C11orf58, C19orf53, CALM1, CALM3, CALR, CANX, CAP1, CAPG, CAPZA1, CAPZA2, CAT, CCDC88A, CCL18, CD14, CD164, CD36, CD44, CD52, CD53, CD59, CD63, CD68, CD74, CD84, CD9, CD99, CDC37, CDC42, CEBPB, CEBPD, CFL1, CFP, CHCHD10, CHCHD2, CHI3L1, CHIT1, CHMP1B, CISD2, CITED2, CLEC10A, CLTA, COMMD6, COMT, COPE, CORO1B, COX14, COX17, COX5A, COX6A1, COX6C, COX8A, COXFA4, COXFA4L3, CPM, CREG1, CSDE1, CSF1R, CSNK2B, CST3, CSTB, CTSA, CTSB, CTSD, CTSL, CTSS, CTSZ, CUTA, CXCL16, CXCL8, CXCR4, CYBA, CYP27A1, CYSTM1, DAB2, DAD1, DBI, DDAH2, DDIT4, DDX5, DHRS9, DNAJA1, DNAJC8, DNPH1, DPP7, DRAP1, DSTN, DYNLL1, DYNLRB1, EEF1A1, EEF1B2, EEF1D, EGR1, EIF1, EIF2S2, EIF3E, EIF4G2, EIF5, EIF5A, ELOB, ELOC, EMP1, EMP3, ENO1, ENY2, EPB41L2, ERH, EVL, FABP4, FABP5, FAU, FBP1, FCER1A, FCGR2A, FCGR2B, FCN1, FDX1, FERMT3, FEZ2, FGL2, FGR, FKBP1A, FKBP2, FKBP5, FKBP8, FLNA, FN1, FOLR2, FOS, FOSB, FTH1, FTL, FUCA1, GAPDH, GLIPR2, GLUL, GNAI2, GNAI3, GNG5, GPNMB, GPSM3, GPX1, GPX4, GRB2, GRN, GSN, GSTO1, GTF3A, GUK1, GUSB, GYPC, H2AJ, H2AZ1, H3-3B, HADHB, HERPUD1, HEXB, HLA-A, HLA-DMA, HLA-DPA1, HLA-DPB1, HLA-DQA1, HLA-DQB1, HLA-DRA, HLA-DRB1, HLA-DRB5, HM13, HMGN1, HNRNPC, HSP90B1, HSPA5, HSPA8, HSPB1, HSPE1, IER2, IFI16, IFI27L2, IFI6, IFITM2, IFNGR2, IGSF6, IL1RN, INSIG1, IQGAP1, ISCU, ITGB1, ITGB2, ITM2B, JAML, JPT1, JUNB, KDELR2, KLF2, LAMP1, LAMP2, LAMTOR5, LAPTM5, LCP1, LDHA, LGALS1, LGALS3, LGALS9, LGMN, LILRB4, LIMS1, LIPA, LITAF, LMAN2, LPL, LRP1, LRPAP1, LRRFIP1, LSM4, LSP1, LST1, LTA4H, LTAP1, LY6E, LYVE1, M6PR, MACROH2A1, MAFB, MCL1, MDH1, MEF2C, MFSD1, MGAT1, MGLL, MGST2, MGST3, MICOS10, MICOS13, MMP9, MOB1A, MRPL20, MS4A6A, MSN, MSR1, MTPN, MYDGF, MYL6, MZT2B, NAA20, NABP1, NACA, NAGK, NAMPT, NCF2, NDUFA13, NDUFA2, NDUFA6, NDUFAB1, NDUFAF3, NDUFB2, NDUFB4, NDUFB5, NDUFB9, NDUFC1, NDUFC2, NDUFS5, NDUFS6, NDUFV2, NEDD8, NENF, NFKBIA, NICOL1, NOP10, NOP53, NPC2, NUCKS1, NUPR1, OAZ1, OAZ2, OS9, OSTC, P4HB, PABPC1, PARK7, PDIA3, PDIA6, PEBP1, PFN1, PGAM1, PGK1, PHACTR1, PHLDA1, PHPT1, PKM, PLA2G7, PLBD1, PLD3, PLEK, PLEKHB2, PLIN2, PLTP, PNRC1, POMP, PPDPF, PPIA, PPP1CA, PRDX1, PRDX5, PRDX6, PRR13, PSAP, PSMA4, PSMA7, PSMB3, PSMB6, PSMD8, PTMA, PTMS, RAB11A, RAB13, RAB1A, RAB2A, RAB7A, RABAC1, RACK1, RAD23A, RARRES1, REEP5, RGCC, RGS1, RHEB, RHOB, RHOC, RHOG, RNASE1, RNASE6, RNF13, RNF181, RNF7, RNH1, RSL1D1, RSL24D1, RTN4, S100A11, S100A4, SAMHD1, SAT1, SCARB2, SDC2, SDCBP, SDF2L1, SDS, SEC61B, SELENOT, SELENOW, SEPTIN7, SERBP1, SERF2, SERPINA1, SET, SF3B5, SH3BGRL, SH3BGRL3, SH3GLB1, SKP1, SLC25A6, SLC66A3, SLIRP, SMCO4, SMIM30, SMS, SNRPB, SNX10, SNX3, SOCS3, SOD2, SPARC, SPCS2, SPG21, SPI1, SPP1, SQSTM1, SRGN, SRI, SRP14, SRP9, SRSF3, SSR3, SSR4, SSU72, ST13, STK17B, STMN1, STX7, SUMO1, SYF2, SYNGR2, TACC1, TALDO1, TAX1BP1, TFRC, TGIF1, TGOLN2, TIMM13, TIMM8B, TIMP1, TIMP2, TIMP3, TLN1, TMBIM6, TMED10, TMED2, TMED9, TMEM147, TMEM230, TMEM59, TMSB4X, TNFAIP3, TPM4, TPP1, TPT1, TRAM1, TRAPPC1, TREM2, TRMT112, TSC22D1, TSC22D3, TSPO, TUBA1A, TUBA1B, TUBB, TXN, TYROBP, UBA52, UBB, UBE2I, UBE2L3, UCP2, UFC1, UQCR10, UQCRB, UQCRC2, UQCRFS1, UQCRQ, USF2, VDAC1, VIM, VKORC1, VPS29, VSIG4, VSIR, WDR1, XRCC5, YBX1, YWHAQ, YWHAZ, ZFP36, ZFP36L2, ZNF706, ZYX
Column: 41467_2024_46315_MOESM4_ESM.xlsx-DLAM_genesets-Unnamed_4

Genes (306): ACACA, ACTR3B, ADARB1, ADCY3, ADSS1, ALDOA, ANKH, ANKRD55, ANXA3, ANXA5, APBB2, APLP2, APOC1, APOC4, APOE, AQP6, ARRDC4, ASB10, ATF3, ATOX1, ATP1A3, ATP1B3, ATP5MF, ATP6V0C, ATP6V0D2, ATP6V0E1, ATP6V1C1, ATP6V1F, AXL, B2M, BAIAP2L2, BAMBI, BCL2A1, BHLHE40, BRI3BP, CADM1, CAPG, CCK, CCL15, CCL18, CCL23, CCL3, CCL3L1, CCL3L3, CCL4, CCL4L2, CCR5, CD164, CD200R1, CD200R1L, CD300LB, CD33, CD34, CD5, CD52, CD63, CD72, CD74, CD83, CD84, CD9, CH25H, CHST11, CHST2, CLEC7A, CMTM6, COLEC12, CORO2A, COX4I1, COX6A1, COX6A2, COX7A2L, COX8A, CPD, CREB3L2, CREG1, CRLF2, CRYBB1, CSF1, CSF1R, CSF2RA, CST7, CSTB, CTSA, CTSB, CTSD, CTSE, CTSS, CTSZ, CX3CR1, CXCL14, CXCL16, CXCR4, CYBB, DHRS3, DKK2, DNAJB14, DPP7, DPYS, ECM1, EEF1B2, EEF1G, EEF2, EGLN3, EPHX1, FABP3, FABP5, FAM20C, FAU, FBLIM1, FCER1G, FGL2, FLT1, FTH1, FTL, FUCA1, FXYD6, GALK1, GAS2L3, GBA1, GHR, GLA, GLB1, GLIPR1, GLUL, GM2A, GNAS, GOT1, GPNMB, GPR137C, GPR34, GPR65, GRN, GSTM3, GSTO1, GUSB, HEXA, HIF1A, HINT1, HLA-DQB1, HMGN3, HPSE, IFI27L2, IFI44, IGF1, IL18BP, IL4I1, INF2, ITGAX, KCNJ2, KCNMA1, KIAA1217, KIF1A, LDHA, LDLRAD3, LGALS3BP, LGI2, LGMN, LOX, LPCAT2, LPL, LRPAP1, MAF, MAFF, MAMDC2, MAN2B1, MARCKS, MATN4, MIF, MPEG1, MRPL54, MYO1E, MYO5A, NACA, NAGLU, NCEH1, NDUFA1, NDUFA6, NDUFS6, NEXN, NICOL1, NPC2, NRP1, P2RY12, P2RY13, PDCD1, PDGFRL, PEA15, PERP, PFDN5, PGAM1, PGAM4, PGK1, PIGY, PLAUR, PLBD2, PLD3, PLEKHH2, PLIN2, PPT1, PRDX1, PRDX4, PRMT2IP, PRR5L, PSAT1, PTCHD1, RAMP1, RFTN1, RGS2, RHOB, RNASET2, RPL10, RPL10A, RPL11, RPL12, RPL13, RPL13A, RPL14, RPL18, RPL18A, RPL22L1, RPL23, RPL3, RPL32, RPL35, RPL37A, RPL38, RPL4, RPL5, RPL6, RPL8, RPLP1, RPS11, RPS12, RPS14, RPS15, RPS15A, RPS16, RPS18, RPS19, RPS20, RPS21, RPS24, RPS25, RPS27A, RPS28, RPS4X, RPS5, RPS8, RPS9, RPSA, SAMD4A, SCARB1, SCD, SCPEP1, SDF2L1, SDF4, SELPLG, SERINC3, SERPINE2, SH3PXD2B, SHISA5, SLAMF9, SLC11A1, SLC25A47, SLC2A1, SLCO2B1, SOAT1, SORBS3, SPARC, SPP1, SRGAP2, SRGAP2B, SRGAP2C, SSR4, ST14, ST8SIA6, STING1, SULF2, SYNGR1, TAF10, TCAP, TIMP2, TLR2, TMED3, TMEM119, TMEM163, TMEM176A, TMEM205, TNFSF8, TOX2, TPD52, TPI1, TPT1, TREM2, TSPO, TTYH2, TXNIP, TYROBP, UBA52, UQCR11, USE1, USP12, VAT1, VPS13C, ZNF618
Column: 41467_2024_46315_MOESM4_ESM.xlsx-DLAM_genesets-Unnamed_5

Genes (516): ABCA1, ABCG1, ABHD12, ACER3, ACP5, ACVRL1, ADAM15, ADAM8, ADGRE1, AIF1, AKR1A1, ALCAM, ALDH2, ALDOA, ALOX5AP, ANAPC13, ANGPTL2, ANPEP, ANXA1, ANXA3, ANXA4, ANXA5, AP1S1, AP2M1, APBB2, APLP2, APOBEC1, APOBR, APOE, APP, APRT, ARF1, ARHGDIA, ARL11, ARPC1B, ARPC2, ARRB2, ASAH1, ATF3, ATF6B, ATOX1, ATP13A2, ATP1A1, ATP5IF1, ATP6AP1, ATP6AP2, ATP6V0B, ATP6V0D1, ATP6V0E1, ATP6V1C1, ATP6V1F, ATP6V1G1, AXL, BAG1, BASP1, BAX, BLNK, BLVRA, BLVRB, BRI3, BRK1, BSG, C1D, C1QA, C1QB, C1QC, C1orf54, C3AR1, C5AR1, CADM1, CALM3, CALR, CAMK1, CAPG, CAPNS1, CAPZA2, CARD19, CD14, CD300A, CD300LB, CD300LD, CD36, CD48, CD63, CD72, CD81, CD9, CDC42, CDK6, CEBPA, CKB, CLEC12A, CLEC4C, CLEC4D, CLEC5A, CLIC1, CLIC4, CLN8, CLPTM1L, CMTM3, CNDP2, CNPY2, COMMD1, COTL1, COX5A, COX7A2, COXFA4L3, CPD, CPQ, CREG1, CRELD2, CRLF2, CSF1R, CSF2RA, CSF2RB, CST3, CSTB, CTSA, CTSB, CTSC, CTSD, CTSH, CTSS, CTSZ, CTTNBP2NL, CUEDC2, CUX1, CX3CR1, CXCL16, CYB5R3, CYBA, CYBB, CYFIP1, CYTH4, DAB2, DAGLB, DBI, DCAKD, DDOST, DEGS1, DHRS1, DHRS3, DNAJB11, DNASE1L1, DNASE2, DNMT3A, DOK3, DPEP2, DPYSL2, DSTN, DTNBP1, DUSP1, DYNLL1, DYNLL2, DYNLT3, ECM1, EFHD2, EHD4, EIF4EBP1, ELOVL1, EMC2, EMC7, EMP1, EMP3, EPN1, ERP29, ERP44, ESD, EVI2A, F11R, FABP5, FCER1G, FCGR1A, FCGR2A, FCGR2B, FCGR2C, FCGR3A, FCGR3B, FCRL4, FES, FKBP1C, FKBP2, FN1, FUCA1, FUCA2, GABARAP, GADD45G, GAPDH, GATM, GBA1, GCLM, GCSH, GDE1, GET3, GGH, GLIPR1, GLMP, GLTP, GNA12, GNAS, GNG5, GNGT2, GNS, GPNMB, GPR137B, GPX1, GPX4, GRN, GSN, GSTM1, GSTO1, GUSB, HAVCR2, HCK, HEBP1, HEXA, HEXB, HGSNAT, HINT1, HMGCL, HPGDS, HSD17B4, HSP90B1, HSPA5, IER3IP1, IGF1, IGSF8, IL10RB, IQGAP1, IRF5, IRF8, ITGA5, ITGAX, ITGB5, ITM2C, KCNK13, KCNN4, LAIR1, LAMP1, LAMP2, LAMTOR1, LAMTOR3, LAMTOR4, LAMTOR5, LAT2, LCP1, LEPROT, LGALS1, LGALS3, LGMN, LHFPL2, LILRA1, LILRA2, LILRB1, LILRB2, LIPA, LMAN1, LMNA, LMO2, LPL, LRP1, LRPAP1, LRRC25, LTBR, LY86, LY96, M6PR, MAFB, MAN2B1, MAP1LC3A, MAPK3, MCEE, MCFD2, METRNL, MFSD1, MFSD11, MFSD12, MGST3, MILR1, MMP12, MMP14, MPEG1, MRPL42, MRPL51, MRPL52, MRPS18B, MS4A6A, MS4A6E, MS4A7, MT1A, MT1X, MTMR10, MVP, MYADM, MYDGF, MYLIP, MYO1E, MYOF, NAA50, NAGLU, NCEH1, NCF1, NCF2, NCF4, NCKAP1L, NDRG1, NDUFA1, NDUFA12, NDUFA2, NDUFB8, NDUFC1, NDUFC2, NDUFC2-KCTD14, NECAP2, NEDD8, NENF, NES, NMT1, NOSTRIN, NPC2, NPTN, NRP1, NUCB1, NUCB2, NUDT9, OLFML3, P2RX4, P2RY6, PACSIN2, PARVB, PCMT1, PDGFA, PDGFB, PDIA3, PDIA6, PDLIM4, PDLIM7, PEA15, PEDS1, PGAM1, PGAP2, PGD, PITPNA, PKIB, PKM, PLA2G15, PLA2G7, PLBD2, PLD3, PLEKHB2, PLEKHO1, PLIN2, PLIN3, PLP2, PLTP, PNP, PON2, PPFIA4, PPT1, PRDX1, PRDX4, PRKCD, PSAP, PSMB5, PSMB6, PSMD1, PSMD6, PSMD8, PTPN6, PTRHD1, RAB10, RAB1A, RAB3IL1, RAB7B, RABAC1, RAC1, RALB, RASSF3, RCAN1, REEP5, RENBP, REXO2, RGS1, RGS10, RHOC, RNF13, RNH1, ROMO1, RPN1, RRBP1, RSU1, RTN4, S100A1, SAP30, SAT1, SCARB2, SCOC, SCPEP1, SDC3, SDC4, SDCBP, SDF2L1, SDHB, SERF2, SERPINB6, SERPINE1, SGK1, SGPL1, SH2D1B, SH3BGRL, SH3GLB1, SIGMAR1, SIRPA, SIRPB1, SIRPG, SIRT2, SKAP2, SLAMF7, SLAMF9, SLC11A1, SLC15A3, SLC25A11, SLC27A1, SLC29A1, SLC35B1, SLC35E4, SLC37A2, SLC48A1, SLC66A3, SLC6A6, SLC7A7, SLIRP, SMIM14, SMIM7, SNAPC5, SNX3, SNX5, SOCS3, SPCS1, SPI1, SPP1, SPR, SPSB2, SPTSSA, SQSTM1, SSR4, STX3, STX4, SYNGR1, TAF9, TALDO1, TBCB, TCIRG1, TF, TGFBI, TGFBR1, TIMP2, TIPE2, TM2D2, TMBIM1, TMBIM4, TMED10, TMED3, TMED9, TMEM106A, TMEM109, TMEM119, TMEM141, TMEM14C, TMEM256, TMEM37, TMEM86A, TMX4, TNFAIP2, TNFSF12, TNFSF13B, TPD52, TPI1, TPM4, TPP1, TPPP3, TRAPPC2L, TREM2, TRIM35, TRIM47, TSPAN17, TSPAN31, TSPAN4, TSPO, TUBB2A, TUBB6, TXN, TXNDC17, TYROBP, UAP1L1, UBL5, UCP2, UFSP2, UNC93B1, UQCR11, UQCRB, USF2, VAMP3, VAMP8, VAT1, VDAC1, VIM, VMA21, VPS29, VTI1B, WDR83OS, XBP1, YWHAE, YWHAH, ZEB2, ZMYND15
Column: 41467_2024_46315_MOESM4_ESM.xlsx-DLAM_genesets-Unnamed_6

Genes (297): A2M, AAK1, ABCA1, ABCC5, ABCG1, ABHD12, ADA2, ADAM28, ADAM9, ADAMDEC1, ADAP2, ADI1, ADORA3, AKAP6, AKR1B1, AMDHD2, ANOS1, ANXA6, AP1B1, AP2A2, APLP2, APOC1, APOE, ARL4C, ARL6IP1, ASAH1, ATOX1, ATP1B1, ATP6AP1, ATP6AP2, ATP6V0D2, ATP6V0E1, ATP6V1B2, ATP6V1C1, ATP6V1F, ATP6V1G1, BEX3, BLVRB, BMP2K, BRI3, C1QA, C5AR1, C6orf62, CALM3, CANX, CCL3, CCR1, CD163, CD28, CD36, CD63, CD68, CD84, CDKN1A, CERT1, CLN8, CLTC, CMKLR1, CNRIP1, CPEB4, CPVL, CREBRF, CREG1, CRTAP, CRYBB1, CSTB, CTNNB1, CTSA, CTSB, CTSD, CTSL, CTSS, CTSZ, CYFIP1, DAB2, DENND10, DMXL2, DNASE2, DOCK4, EEPD1, EIF4A2, ENG, EVI2A, FABP3, FAM20C, FCGR1A, FCGR2A, FCGR3A, FCGRT, FNDC3B, FNIP2, FOLR2, FTH1, FTL, FUCA1, GALC, GAS7, GATM, GCLC, GGA1, GLMP, GLUL, GM2A, GNB4, GNPDA1, GNS, GOLIM4, GPNMB, GPR34, GPR82, GPX4, GRN, GSTO1, GYPC, HAVCR2, HEXA, HEXB, HIF1A, HMOX1, HNMT, HOMER3, HS3ST1, HSD17B14, HSD17B4, HTRA1, ID3, IDH1, IGF1, IGF2R, IGFBP4, IQGAP2, ISCU, ITGAV, ITM2B, KCNAB2, KCNE3, KCTD12, KCTD7, KLHDC8B, KLHL24, LACC1, LAMP1, LAMP2, LAPTM4A, LGALS3, LGMN, LHFPL2, LIPA, LRP1, LY96, LYSET, M6PR, MAF, MAFB, MARCKS, MBD4, MERTK, MFSD1, MGAT1, MGAT4A, MITF, MMD, MMP14, MNDA, MPP1, MRC1, MS4A7, MSR1, MT-ND5, MTUS1, MYO5A, MYO9B, N4BP2L2, NAGK, NCEH1, NCOA4, NENF, NFE2L2, NICOL1, NINJ1, NISCH, NOP10, NPC2, NPL, NRP1, NUAK1, OAT, OSBPL1A, OSTM1, OTOA, PABPC4, PDE4DIP, PDK4, PEBP1, PECAM1, PILRA, PLA2G15, PLA2G7, PLD3, PLEKHB2, PLIN2, PLXDC2, PLXNC1, PLXND1, PMP22, PRKAR1A, PRNP, PSAP, PYGL, QKI, RAB13, RAB1A, RAB31, RAB42, RAP2B, RASSF4, RENBP, RGL1, RGS1, RNASE1, RNASE2, RNASE6, RNF13, RNF149, SAMSN1, SAT1, SCARB2, SDC2, SDCBP, SDS, SEC22B, SELENOP, SERINC1, SERPINB6, SERPINF1, SEZ6L2, SGK1, SGPL1, SGTB, SH3PXD2A, SIGLEC1, SLAMF8, SLC11A1, SLC11A2, SLC15A3, SLC36A1, SLC37A2, SLC38A6, SLC40A1, SLC7A8, SLCO2B1, SMIM30, SMPDL3A, SMYD3, SNX24, SNX27, SNX6, SORL1, SPP1, SQSTM1, SRGN, STAB1, SUCNR1, TBC1D4, TCEAL9, TGFBI, TGFBR1, TGFBR2, TIMP2, TLR2, TLR4, TMEM123, TMEM144, TNFRSF14, TNFRSF1B, TP53INP1, TPD52L2, TPP1, TPST2, TRDN, TREM2, TSPAN4, TTYH3, UBA6, UBASH3B, UBL3, UQCRB, USP53, VAT1, VEGFB, VSIG4, WDR26, WSB1, WWP1, ZEB2, ZFAND5, ZMAT3
Column: 41467_2024_46315_MOESM4_ESM.xlsx-DLAM_genesets-Unnamed_8

Genes (257): ACAP1, ACAT2, ACTB, ACTG1, ACY3, ADGRG1, AIF1, AKR7A2, ALDH2, ALOX5AP, ANP32B, ANXA1, AP1S2, APBB1IP, APEX1, APRT, ARF3, ARF5, ARHGAP9, ARHGDIB, ARPC1B, ARPC2, ARPC3, ASGR2, BANF1, BHLHE41, BTG2, C12orf75, C1QBP, CAMK1, CBX3, CCDC12, CCR6, CCT2, CCT5, CD1C, CD1E, CD207, CD48, CD52, CD74, CD9, CDK2AP2, CENPF, CFL1, CHI3L1, CIITA, CKB, CKLF, CKS1B, CLIC1, CORO1A, COTL1, CX3CR1, DBI, DCTPP1, DCXR, DDX21, DEK, DHCR24, DNAJA1, DNMT1, DRAP1, DUT, EBP, EEF1B2, EHD1, EIF3G, EIF5A, EMP3, ENO1, ERCC1, ETHE1, FADS1, FCER1A, FCGBP, FDFT1, FDPS, FGL2, FILIP1L, FUT7, FXYD5, GAPDH, GAPT, GNA15, GPR84, GSN, GTF3A, H2AZ1, H2AZ2, H3-3A, H4C3, HERPUD1, HLA-DMA, HLA-DPA1, HLA-DPB1, HLA-DQA1, HLA-DQB1, HLA-DRA, HLA-DRB1, HMGB1, HMGB2, HMGCS1, HMGN2, HNRNPA1, HNRNPA2B1, HNRNPAB, HNRNPM, HSP90AB1, ICAM3, IDI1, IFITM2, IGSF6, IL18, IL1B, INSIG1, ITGB7, JAML, JCHAIN, JUND, LCP1, LDHA, LGALS12, LMNB1, LSM4, LSM7, LSP1, LST1, LTB, MARCKSL1, MCM5, MIF, MKI67, MMP9, MS4A6A, MSMO1, MT-ATP6, MT-CO3, MT-ND3, MT-ND6, MTDH, MYL12B, MZT2A, NCF1, NDRG2, NDUFA12, NHP2, NIBAN1, NME1, NOL7, NT5C, NT5DC2, NUCLEOLIN, NUDT8, NUSAP1, P2RY13, PA2G4, PAK1, PARK7, PAXX, PCLAF, PDCD5, PFDN2, PFN1, PHF19, PKIB, PLAC8, PLEKHO1, PLP2, POU2F2, PPA1, PPIB, PPM1G, PPM1N, PPP1R14B, PRDX5, PRELID1, PRMT1, PSMB8, PSMC4, PSME2, PSTPIP2, PTMA, PTMS, PTPRE, PYCARD, RAC2, RAN, RANBP1, RBPJ, RFLNB, RGS16, RHOC, RPL10A, RPL11, RPL14, RPL18A, RPL22L1, RPL23A, RPL4, RPL5, RPL6, RPL7A, RPL8, RPLP1, RPS14, RPS16, RPS18, RPS19, RPS2, RPS3, RPS5, RPS7, RPSA, S100A10, S100A4, S100A6, S100A8, S100A9, SDF2L1, SET, SFPQ, SH3BGRL3, SLC18A2, SLC29A1, SMCO4, SNRPB, SNRPD1, SNRPE, SNRPG, SQLE, SRSF3, SRSF7, STK17A, STMN1, SUB1, SUSD3, TGFB1, TIMP1, TLN1, TLR10, TMEM97, TMSB10, TOP1, TOP2A, TPI1, TPM3, TPM4, TPX2, TRPM4, TSPO, TUBA1B, TUBB, TYMS, VASP, VIM, YWHAH
Column: 41467_2024_46315_MOESM4_ESM.xlsx-DLAM_genesets-Unnamed_9

Genes (245): A2M, ABCC5, ABHD12, ACAT2, ACP5, ADAM9, ADAMDEC1, ALAS1, AMDHD2, ANXA2, ANXA4, ANXA5, APOC1, APOE, ARID5B, ARL4C, ASAH1, ASAP1, ATF3, ATOX1, ATP1B1, ATP6AP1, ATP6V0B, ATP6V0D2, ATP6V1B2, ATP6V1D, ATP6V1F, ATP6V1G1, BCL2A1, BRI3, C3AR1, C5AR1, CADM1, CCL20, CCL3, CCL3L1, CCL4, CCL4L2, CD52, CD63, CD68, CD83, CD84, CD9, CDS2, CEBPB, CERT1, CHI3L1, CLN8, COXFA4L3, CREG1, CST7, CSTB, CTNNB1, CTSA, CTSB, CTSD, CTSL, CTSZ, CXCL16, CXCL8, CYB561A3, CYP27A1, CYSTM1, DBI, DENND2D, DHCR7, DNASE2, DUSP4, ELL2, ELOC, FABP3, FABP5, FADS1, FAM20C, FDFT1, FDPS, FERMT3, FNIP2, FTH1, FTL, FUCA1, GABARAPL1, GABARAPL2, GADD45B, GCLC, GCLM, GK, GLA, GLMP, GLUL, GM2A, GNA13, GNB4, GNPDA1, GNS, GOLIM4, GPNMB, GPR183, GPX4, GRINA, GRN, GSR, GSTO1, GYPC, HAVCR2, HEXA, HEXB, HM13, HMGCR, HMGCS1, HMOX1, HSD17B14, HSD17B4, HTRA1, HTRA4, IDI1, IER5L, IFI30, IGF2R, IL4I1, INSIG1, IQGAP2, ITGAX, KLHL24, KLHL6, LAMP1, LAMP2, LGALS1, LGALS3, LGMN, LIMS1, LIPA, LITAF, LPL, LRPAP1, LY96, LYSET, M6PR, MAFB, MAP1LC3B, MCOLN1, ME1, MGAT1, MGST3, MITF, MMP14, MPP1, MRPS6, MSMO1, MSR1, MT-ND5, MT2A, MYO1E, NAGK, NAMPT, NCOA4, NEU1, NFE2L2, NOP10, NPL, NQO1, NUAK1, OLR1, P2RX4, PDE4DIP, PGD, PHLDA1, PILRA, PLA2G7, PLAUR, PLIN2, PRDX1, PRXL2A, PSAP, PTCRA, RAB13, RAB1A, RAB20, RAB42, RALA, RAP2B, RASGRP3, RDH11, RENBP, RGCC, RGS1, RHOQ, RIT1, RNF13, RRAGC, RRAGD, RTN4, SAT1, SC5D, SCD, SDCBP, SDS, SERPINI1, SGK1, SGTB, SIRPA, SLC11A1, SLC11A2, SLC15A3, SLC16A10, SLC17A5, SLC39A1, SLC5A3, SMS, SNCA, SOAT1, SOD2, SPART, SPP1, SQLE, SQSTM1, SRGN, STARD4, SUCNR1, TALDO1, TCEAL9, TFRC, TGFBI, TGFBR1, TIMP2, TIMP3, TKT, TMEM144, TMEM70, TMEM97, TNFAIP2, TNFRSF14, TREM2, TTYH3, TUBA1A, TXN, TXNRD1, UGCG, VAT1, WARS1, WBP2, ZC3H12C, ZFAND5, ZFYVE16
Column: 41467_2024_46315_MOESM4_ESM.xlsx-DLAM_genesets-Unnamed_10

Genes (302): ABCC4, ABI3, ACTB, ACTG1, ACTR2, ACY3, ADGRG1, ADGRG5, AGR2, AIF1, AKNA, AKR7A2, ALDH2, ALOX5AP, ANP32B, ANXA1, APBB1IP, APEX1, APRT, ARHGAP9, ARHGDIB, ARPC1B, ARPC2, ASGR2, ATP5IF1, BIN2, C12orf75, C1QA, C1QBP, C1orf162, C3, CALCOCO2, CALM2, CAMK1, CAP1, CARD9, CCDC85B, CCND1, CCND3, CCR6, CD1C, CD1E, CD207, CD33, CD4, CD74, CDK2AP2, CENPF, CFL1, CIITA, CKB, CKLF, CKS1B, CLEC10A, CLTB, CNN2, COMMD6, CORO1A, COTL1, CPED1, CSF1R, CST3, CTNND1, CTTNBP2, CX3CR1, CYBA, CYBB, CYSLTR1, DAPP1, DCTPP1, DEK, DOCK8, DUSP23, DUT, EEF1B2, EFHD2, EHD1, ERCC1, EZR, FCER1A, FCGBP, FCGRT, FFAR4, FGD2, FGL2, FILIP1L, FKBP1A, FNBP1, FPR1, FYB1, GAPT, GDI2, GIMAP4, GLIPR1, GMFG, GNA15, GPR84, GPRIN3, GRK2, H2AZ1, H2AZ2, H4C3, HACD4, HCLS1, HERPUD1, HLA-DMA, HLA-DPA1, HLA-DPB1, HLA-DQA1, HLA-DQB1, HLA-DRA, HLA-DRB1, HMGB1, HMGB2, HMGN2, HNRNPA1, HNRNPA2B1, HNRNPAB, ICAM3, ID2, IFITM2, IL17RA, IL18, IL1B, IL6ST, INPP5D, ITGAM, ITGB7, KCNK6, LCP1, LSM7, LST1, LTB, LTC4S, MARCHF1, MARCKSL1, MBNL1, MEF2A, MEF2C, MKI67, MKNK1, MLEC, MS4A6A, MT-ND1, MTDH, MYH9, MYO1F, NAA38, NASP, NCF1, NCF4, NDRG2, NDUFA12, NDUFAF8, NHP2, NME1, NT5DC2, NUCKS1, NUCLEOLIN, OLFML3, OTULINL, P2RY13, P2RY6, PA2G4, PAK1, PALD1, PARK7, PARM1, PARP1, PCLAF, PFN1, PGA5, PHPT1, PIGR, PKIB, PLAC8, PLBD1, PLD4, PLEKHO1, PPA1, PPM1G, PPM1N, PPP1R14B, PRELID1, PREX1, PRKCA, PRKDC, PRPF38B, PSMC4, PSME2, PTMA, PYCARD, RAC1, RAN, RANBP1, RB1, RBPJ, RETN, RFLNB, RGS18, RGS19, RHOG, RNASET2, RPL10A, RPL13, RPL13A, RPL14, RPL18A, RPL21, RPL23A, RPL24, RPL27, RPL27A, RPL28, RPL3, RPL30, RPL31, RPL32, RPL34, RPL35, RPL35A, RPL36, RPL37, RPL37A, RPL38, RPL4, RPL41, RPL5, RPL6, RPL7A, RPL8, RPLP2, RPN2, RPS11, RPS13, RPS14, RPS15, RPS15A, RPS16, RPS18, RPS19, RPS2, RPS21, RPS23, RPS25, RPS26, RPS27, RPS29, RPS3, RPS3A, RPS5, RPS6KA3, RPS8, RPSA, RUNX3, RXRA, S100A4, S100A8, S100A9, S100B, SAMHD1, SFMBT2, SH3BP1, SIGLEC10, SLA, SNRPB, SNRPD1, SPN, SRM, SRSF3, SSR1, STK17A, STK17B, STMN1, SUSD3, TAGLN2, TESC, TGFB1, TIMP1, TIPE2, TLR10, TMA7, TMPO, TMSB10, TOP1, TOP2A, TPM3, TPX2, TSPAN33, TUBA1B, TUBB, TXNIP, TYMS, UQCR10, UQCRH, UQCRQ, VAMP8, VASP, VSIR, YWHAB, YWHAH, ZFP36L2
Column: 41467_2024_46315_MOESM4_ESM.xlsx-DLAM_genesets-Unnamed_11

Paper: PMC10917780 (part 1 of 3)
